Gene lists read by software from the paper's tables and supplementary files (Rummagene). Names were converted to human gene symbols, whatever the organism studied; row order is not kept.

Genes (20): MVK SLCO2A1 CYBB CYBA TTC7A IL10RA IL10RB NCF2 STAT1 CTLA4 XIAP SLC37A4 LRBA TNFAIP3 WAS FOXP3 CYBC1 NCF1 NPC1 STAT3
Column: fped-08-618918.nxml--Functional_screening_considered
Caption: a variant is disease causing, such as additional sequencing and functional analysis are necessary (**Table 1A**)  Functional analysis• Immunoglobulins (IgG, IgM, IgA, IgD, IgE) • Lymphocyte subsets by flow • Antibody to vaccines • TRECs • DHR-123 • Cytokine assay (Serum cytokine level during flare)Targeted functional analysis (recommended)GeneIL10RAIL10RBNCF1NCF2CYBACYBBNCF4*CYBC1TTC7AWASXIAPSLCO2A1NPC1SLC37A4MVKTNFAIP3CTLA4LRBAFOXP3STAT1(GOF)STAT3(GOF)

Paper: PMC7862769
